Paper: PMC3081436
Source: Rummagene, which extracts columns of genes from supplementary tables. Genes are given as human symbols even where the study used another organism, and not in the table's order.

Column: 705_2011_Article_926.nxml--Genotype
Caption: sites of SNPs in the preS2 sequence. The distribution of the genotypes of the **4**  Genotype and subgenotypes distribution of 440 HBV isolates from various geographical regions in IndonesiaB2B3B5B7B8B9C1C2C5C6D1D3
Genes (7): C2, C5, C6, CD80, DIO3, NDUFA2, PLEKHM1
